Source: Rummagene, which extracts columns of genes from supplementary tables. Genes are given as human symbols even where the study used another organism, and not in the table's order.

Genes (60): CASP9, PYCARD, TNF, SCAF11, CHMP7, TP53, TLR2, NLRP2, TIRAP, CASP6, CHMP4A, MYD88, PRKACA, NLRP3, CASP8, BAX, GSDMA, CASP4, GSDMB, PLCG1, NLRP1, CHMP2A, GPX4, ELANE, CASP3, BAK1, GSDMD, GSDME, IRF2, AKT1, CHMP4C, GSDMC, JUN, HMGB1, TP63, PJVK, TLR9, IL1B, CHMP4B, CYCS, NFKB1, CASP5, CHMP3, PTGS2, STAT3, CHMP2B, NLRP6, CHMP6, CASP1, CXCL8, IRF1, IL18, AIM2, NOD2, IL6, NLRC4, GZMB, IL1A, NOD1, NLRP7
Column: Table_1.docx-0-Gene_symbol
Caption: identified from gene set enrichment analysis (GSEA) website (http://www.gsea-msigdb.org/gsea/index.jsp) and previous literature (17–21) ( **Supplementary Table 1**)  Click here for additional data file

Genes (482): BLVRB, ARL4A, CEACAM8, GIMAP6, SHARPIN, MARCHF8, UBE2H, CRISP3, SMARCD3, ZBP1, MPP1, VTI1B, IRX5, MICAL2, KAT2B, TUBB2A, ADIPOR1, SUCNR1, CD9, PIP4K2A, ARHGEF12, IDI1, TNFRSF10B, RAP2A, ZDHHC2, IGF2R, DPEP2, PSMF1, PCED1B, C9orf78, GSPT1, NME4, MCOLN1, PARP14, TK1, PDZK1IP1, KREMEN1, OSBP2, FAM117A, CD3D, KANK2, TMEM158, STMP1, IL1B, LCN2, CCS, RBP7, STOM, MME, POC1B, SLC46A3, THBS1, ADA2, CD2, TESC, SERPINB10, FAM117B, STAT1, PLAAT4, BPGM, NCOA4, IFI44, ABCB10, FSTL1, PSMB10, FBXO7, ZDHHC19, KLF1, CITED2, ASPRV1, PCLAF, TFDP2, PPTC7, XAF1, RERE, RGCC, RNF14, CREB5, WFDC1, DGLUCY, MBNL3, CLINT1, FUNDC2, PEPD, CDKN2C, ITLN1, GPR171, OLR1, SELENOK, GIMAP4, MMP8, IFITM3, RMND5A, DNAJC6, ANK1, TMCC2, LTF, PLEKHO1, FCGR3B, GBP3, ABCA1, AZIN1, DAPP1, PHOSPHO1, IRF7, RIGI, TYMS, NFIX, HERC5, ST6GALNAC2, IFIT1, MIMS2, DYRK3, RAB2B, APOL6, SRRD, DAP, BEX1, MX1, FAM20B, CDC42BPA, SPTB, LRRC8A, ARL6IP1, ABCG2, KPNB1, P2RY14, CHPT1, ANP32B, MYL4, SLC2A1, TPM1, HMBS, MACIR, IFIT2, RNF182, TRAK2, GLRX5, ZNF573, RNF11, CDK5RAP2, EPB42, POLB, SLC6A8, CA1, ELANE, USP12, ANPEP, RBM38, TFRC, PLEK2, PRC1, USF1, RTP4, TSPAN5, KLF3, PRTN3, HAL, POLR1D, DNAJA4, CD14, DMTN, SVIP, KCNJ2, GPR146, PA2G4, SULF2, HDGF, FKBP8, FAR2, IFI44L, RNF123, AZU1, TREM1, MPO, GIMAP7, TMEM200B, ODC1, MAF1, RPIA, ZER1, GBP1, AMFR, DCK, GZMB, IGF2BP2, LCK, ZNF23, MXI1, IFIH1, UBAC1, PSMB9, CNPPD1, ENDOD1, TCN1, UBE2O, GBP2, KBTBD6, MX2, ZWINT, GATA1, SLC7A5, EPB41, JAZF1, MKRN1, DDX60, UROD, NAGK, SMIM5, TNS1, TIAM1, CD3G, TERF2IP, IFI6, SLC1A5, RIOK3, TAP2, SMIM24, FRMD4A, CD74, OAS3, ISG15, ELOF1, KRT23, PILRA, CSGALNACT2, PRKD2, BCL2L1, CISD2, FHDC1, REXO2, MS4A3, CLEC4D, CARM1, CEP19, DCUN1D1, SIPA1L1, ALAS2, CFD, GFUS, ARG1, AKNA, PF4V1, SCO2, HBQ1, SERPING1, ARAP3, KCNJ15, VCF2, VCF1, MYO1F, MINPP1, RAP1GAP, PRDX2, CYB5A, SIGLEC7, CCR1, DDB1, XPO7, BAG1, GGTA1, ABCG1, ACSL6, PIM1, TFF3, STRADB, HEPACAM2, TBC1D22B, GPR18, MYLIP, NPRL3, BABAM1, FAXDC2, BCAS1, XK, ASCC2, RHAG, CAMK1D, PIP5K1B, SLC14A1, LPAR2, HSPA6, OASL, FIS1, ANKRD9, GADD45A, ACKR1, TENT5C, HEMGN, CX3CR1, GCLC, LTB, FECH, KRT1, IFI16, OLFM4, PPP1CB, CCR3, CXCR1, SUSD3, PSME4, RILP, FFAR2, TNFRSF10C, TRANK1, BCL11B, DPCD, LILRA2, DEFA4, MOSPD1, RNF187, LY86, DAAM2, BTN3A1, GP9, RNF10, IL7R, H1-2, TMEM140, GZMH, RGL4, GPR155, UBQLN1, AIM2, RBX1, NEDD4L, FGFR1OP2, CLEC1B, GPR84, SLC7A7, PTPRCAP, ANKH, SPTA1, RBM3, PFKFB2, RUNDC3A, TSPO2, CMAS, TUBG1, DCAF12, CEBPE, EPSTI1, IFIT1B, FOXO3, BNIP3L, KLC3, HK1, GNA12, GBP4, HPS1, SAMSN1, RRM2, GZMK, HVCN1, ZDHHC18, YOD1, SLC4A1, BTN3A2, OAS1, E2F2, SLC51A, ABCA7, CST3, ST13, OPTN, B4GALT3, CLIC2, IFIT3, CASP5, GYPA, TRIM21, MPC2, TAL1, SFXN1, CHIT1, ADGRE3, HLA-DMA, PBX1, PPOX, TRIM58, HAGH, CTSG, CREG1, LYSMD2, SAMD9L, SLC25A40, DCAF6, ATP2B4, CEACAM6, CA2, PNP, SELENBP1, FGL2, EIF2AK1, CUL4A, ZNF652, TNFSF10, EIF1AY, GPI, SECTM1, HLA-DRB1, MAML2, ACP1, TMEM86B, KIF11, IRF1, TPGS2, AHSP, MPIG6B, TGM2, SMOX, BBOF1, IFIT5, RFX1, PDCD10, RFESD, UBE2L6, DHRS12, RNASE3, CCNB2, CTNNAL1, TFR2, TACSTD2, RCBTB2, NSUN3, CD24, PGM2L1, FCGR2B, SNCA, SH2D3C, CPPED1, RAB13, GID4, CPVL, ISCA1, SMPDL3A, RANBP10, SIAH2, ST6GALNAC4, CCR7, TLCD4, STK11, HBD, RETN, DNAJB2, ALDH5A1, DPM2, TFDP1, HLA-DPA1, GBP5, TRIM56, CKS2, PARP12, SESN3, AOAH, FKBP1B, RHD, RAD23A, HES6, TMOD1, CDC34, TAP1, FCGR3A, PITHD1, ATP8B4, BSG, PARP9, CXCR2, GYPB, BTN3A3, AKAP19, TCP11L2, PTX3, PI3, OLAH, TSPAN2, SEC62, IRF9, GMPR, COL17A1, SP110, SCP2
Column: Table_3.xlsx-Sheet_1-Gene
Caption: Click here for additional data file

Paper: PMC9811195
